Gene lists read by software from the paper's tables and supplementary files (Rummagene). Names were converted to human gene symbols, whatever the organism studied; row order is not kept.

Genes (5): ASXL1, DNMT3A, JAK2, TET2, TP53
Column: 41467_2019_13542_MOESM4_ESM.xlsx-Figure_1a-Figure_1a

Genes (297): ABAT, ACE, ACVRL1, ADAM19, ADAM2, ADAMTSL5, ADCY7, AEBP1, AHRR, AIF1L, AKAP12, ALOX15, ALOX5, ALPL, APC2, ARC, ATP1A3, ATP4A, ATP8A2, BCAS1, BCAT1, BRDT, BSN, CACNA1S, CACNA2D4, CAMK2B, CAMKV, CCR9, CD177, CD2, CD300E, CD300LD, CD8A, CDH1, CELF4, CFB, CHGA, CHL1, CHST3, CLDN1, CLDN5, CLDN7, CLEC11A, CNIH2, COL11A2, COL19A1, COL9A3, CPLX2, CRIP2, CRISPLD2, CTNND2, CTSG, DIRAS2, DLG2, DLG3, DLGAP4, DLK1, DNAJC6, DOC2A, DSCAM, DUSP9, DYRK4, DZIP1, EBF1, EDARADD, EDNRA, EFHD1, EFR3B, EGF, EMP2, ENTPD2, ENTPD3, EPX, ERFE, ETHE1, EVPL, EXTL1, FAM110D, FAR2, FBLN1, FBRSL1, FBXL2, FBXO27, FMN1, FRMD4A, FSTL3, FXYD7, GAL3ST1, GAL3ST3, GAL3ST4, GDPD5, GFRA4, GNAL, GNAS, GP1BB, GPC3, GPLD1, GRAP, GRM1, GUCA1A, GZMB, HCK, HCN3, HEPACAM2, HOXA2, HP, HPGD, HRH1, HS6ST2, HSD17B1, IGF2BP3, IGFBP7, IKZF3, IL10RA, IL13RA1, IL17RB, INSRR, IRF8, KBTBD13, KCNAB1, KCNE3, KCNH2, KCNJ5, KCNK3, KCNN1, KIAA1217, KLC3, KRT10, KRT83, LAMB3, LGALS3, LGR5, LMO1, LMTK1, LRG1, LRRC36, LRTM2, LTBP4, LY6K, MAFB, MAGI2, MANEAL, MAPK13, MAPK8IP1, MAST1, MATN2, MCC, MCF2L, MDK, MESP2, MICAL2, MLF1, MMP11, MMP25, MMP9, MOGAT2, MPV17L, MRC2, MTUS2, MYO3B, NACAD, NAV1, NAV2, NCR1, NDN, NES, NID2, NLRP6, NPAS1, NRIP2, NRTN, NRXN1, NRXN2, NSG2, NTN3, NTNG2, NUCB2, OLFM1, OLFML2B, OPLAH, PACSIN1, PCDHB4, PCDHB5, PCDHGA5, PCDHGA7, PCDHGA8, PCDHGB4, PCDHGB5, PCDHGB6, PCDHGB7, PCSK9, PDE1C, PDE2A, PDE4C, PDE4DIP, PDE8B, PDZD4, PFDN4, PHACTR1, PID1, PITX2, PKIB, PLBD1, PLEKHH3, PLTP, PLVAP, PNMA8B, PODXL2, POMC, POU6F1, PRKCZ, PROKR1, PROM1, PROZ, PRRT3, PRSS16, PRSS36, PRSS50, PTGER1, PTPRO, PYCR1, RAMP2, RAP1GAP, RAP1GAP2, RASAL1, RASGRP1, REEP1, RGS8, RIC3, RUNDC3A, RUSC1, RYR3, S100A9, S1PR3, SACK1F, SACK1G, SACK1H, SACS, SALL2, SCIN, SCN3B, SEMA4G, SEZ6L, SGIP1, SGPP2, SKAP1, SLC16A11, SLC17A7, SLC27A2, SLC29A4, SLC37A2, SLC45A3, SLC4A8, SLC60A1, SLC6A13, SLCO2A1, SLIT1, SMOC1, SMTNL2, SNX22, SORBS3, SORCS2, SOX6, SPARC, SPEG, SPON1, ST6GALNAC5, ST8SIA1, ST8SIA6, STARD13, SULT2B1, TBC1D14, TCF20, TIAM1, TMEM108, TMEM121, TMEM171, TMEM215, TMEM26, TMEM91, TNFSF13B, TPM1, TPSB2, TRIM36, TRIOBP, TRPM2, TRPV4, TSPOAP1, TUBG2, UNC45B, USP37, VASH2, VIPR1, WDR86, WNK4, WNT10A, WNT6
Column: 41467_2019_13542_MOESM4_ESM.xlsx-Figure_4b-Unnamed_2

Genes (132): ACTN2, AHCYL2, AKAP5, ANKRD6, ANXA3, APCDD1, APOLD1, ARL14EP, ARPP21, ATP8A2, B3GNT9, CCDC30, CCS, CD300LD, CDADC1, CDS1, CGAS, CHL1, CLIP3, CNNM2, CTSF, CYC1, DNAJC6, DUSP12, E2F5, EDARADD, EML6, ENDOD1, ENPP2, EPX, ETFA, ETV1, FAAH, FAIM, FAM169A, FBLN1, FBXL2, FCER1A, FHL2, FPR1, FRMD4A, FSTL3, GARNL3, GDAP1, GPATCH4, GPM6A, GRPEL1, GUCA1A, GUCY1B1, H2AC12, H2AC25, H2BC12, HEATR1, HEBP2, HP, HS1BP3, HSDL1, IL10RA, IL1RN, INTU, IRF8, JOSD2, KDM1B, KEL, KIFC3, LDB2, LRRC36, LRRTM2, MANEAL, MNAT1, MYO3B, NHSL1, NOTCH4, NR1D1, NTNG2, NUCB2, OLA1, OLFM4, OPN3, PAPSS2, PDE2A, PEPD, PHACTR1, PKD1L3, PLEKHG3, PLOD1, PROM1, PROS1, PSD, PURG, RAG1, RASD1, RFTN2, RIMS3, ROBO3, SATB1, SBK1, SEMA4G, SEMA6B, SH3RF1, SIGLEC1, SLC12A4, SLC19A2, SLC36A4, SLC45A3, SLC7A8, SLC9A9, SNTB2, SORL1, SOX5, SOX6, SSTR2, SULT6B1, TFCP2L1, TIAM1, TMEM220, TNFSF13B, TRIM10, TRIM2, TRIM36, TSPOAP1, TSTD3P, TTC39C, TTC8, UBTD2, USP37, VDR, ZAP70, ZFR2, ZKSCAN1, ZKSCAN8, ZMAT3
Column: 41467_2019_13542_MOESM4_ESM.xlsx-Figure_4b-Unnamed_12

Genes (623): ABAT, ABCA5, ABCG4, ACSM3, ACVR2A, ADAM19, ADAM2, ADAMTS8, ADAMTSL5, ADCY7, AEBP1, AGR2, AIF1L, AK3, AK5, AKAP12, ALDH1L2, ALDOC, ALOX15, ALOX5, ALPL, ANGPT2, ANK1, ANK2, ANK3, ANKRD53, ANTXR1, ANXA4, APC2, APOB, ARG2, ASB4, ATP1A3, ATP4A, ATP8A2, B3GALT5, B4GALNT2, BCAT1, BGN, BICDL2, BIK, BMP4, BMP8B, BPNT2, BRDT, BRSK2, BSN, BTBD3, CABLES1, CACNA1G, CACNA2D4, CACNB2, CADPS2, CALML4, CAMK2B, CASP12, CAV2, CAVIN1, CAVIN2, CCBE1, CCDC27, CCR9, CD177, CD34, CD3E, CDH1, CDH11, CDH8, CDS1, CELF3, CELF4, CELSR3, CFB, CHAD, CHD5, CHL1, CHMP4C, CHRNB2, CHRNB4, CILK1, CLDN12, CLDN5, CLDN7, CLEC11A, CMKLR1, CNIH2, CNTNAP1, COL11A2, COL14A1, COL1A2, COL4A1, COL4A2, COL7A1, COMP, CORIN, CPLX2, CPNE8, CPNE9, CRISPLD1, CRISPLD2, CRYBB3, CSRNP3, CSTF2T, CTF1, CTNND2, CTSG, CTTNBP2NL, CUX2, CX3CL1, CYBRD1, CYP27B1, DAAM2, DAPK2, DDR1, DEGS2, DEUP1, DGKK, DIRAS2, DIXDC1, DLC1, DLG2, DLG3, DLK1, DMD, DNAJC6, DOC2A, DOCK1, DSCAM, DSG2, DUSP3, DUSP9, DZIP1, DZIP1L, EBF1, ECHDC2, EDARADD, EDNRA, EFEMP2, EFNA1, EFR3B, EGF, ELAVL2, ELL3, EMP1, EMP2, ENAH, ENG, ENO2, ENTPD3, EPHB3, EPX, ESR1, ESYT3, ETHE1, EVPL, EXTL1, F11R, FABP3, FADS2, FAM184B, FAM89A, FAR2, FAT1, FBLN1, FBRSL1, FBXL17, FBXL2, FBXO27, FGD5, FGF11, FGFR3, FHL1, FIBCD1, FKBP1B, FKBP9, FMN1, FOXA3, FSTL1, FSTL3, FZD3, FZD4, FZD6, GABRA4, GAL3ST4, GALNT3, GARIN5B, GATA2, GDPD5, GFAP, GFRA4, GHR, GIPC2, GJA1, GKAP1, GLDC, GLIS2, GNAI1, GNAL, GNAS, GNB4, GP1BB, GPAT2, GPC3, GPLD1, GPRASP2, GRAP, GRB10, GRB7, GREB1, GRIA2, GRIN3A, GRIN3B, GRM1, GSPT2, GSTA4, GSTM1, GUCA1A, GUCY1A1, GUCY1B1, GZMB, HAS3, HBEGF, HCK, HCN3, HEPACAM2, HESX1, HEY1, HLF, HMGA2, HNF1A, HOXA10, HOXA2, HOXB5, HOXB8, HOXC6, HP, HPGD, HS6ST2, HSD11B2, HSD17B1, IGF2BP3, IGFBP7, IKZF3, IL10RA, IL13RA1, IL17RB, INHA, INSL3, INSRR, IQSEC2, IRF8, ISL1, ITGA11, JAG2, JAM2, JPH3, KBTBD13, KCNA2, KCNAB1, KCNH2, KCNH4, KCNH6, KCNIP2, KCNIP4, KCNJ5, KDELR3, KLK1, KRT10, KRT222, L1CAM, LAMA2, LARGE1, LGR5, LHX6, LIMCH1, LIN28B, LINGO4, LMTK1, LOXL1, LOXL4, LPO, LRCH2, LRFN3, LRP2BP, LRRC34, LRRC36, LRRC8E, LRTM2, LTBP3, LTBP4, LY6K, MAGED1, MAGI1, MAGI2, MANEAL, MAPK8IP1, MAST1, MATN2, MATN4, MCC, MCF2L, MDFI, MEGF11, MEIS1, MEST, MICAL2, MLF1, MMP11, MMP2, MMP25, MMP9, MMRN1, MN1, MORC4, MPDZ, MPL, MPP7, MPV17L, MRC2, MSRB3, MTF2, MTMR7, MTUS2, MYCT1, MYO10, MYO5C, MYRIP, NAALAD2, NACAD, NANOS2, NAP1L3, NAP1L5, NAT14, NAV2, NBEA, NDN, NDRG4, NEGR1, NES, NETO2, NEXN, NFAT5, NFE2L3, NHERF2, NICN1, NID2, NIPAL2, NKD2, NNAT, NOL3, NOSTRIN, NPAS3, NPR2, NR4A2, NR4A3, NRG1, NRIP2, NRIP3, NRXN1, NRXN2, NSG2, NT5E, NTN3, NUCB2, NUDT11, OC90, OCIAD2, OLFM1, OPLAH, OPRM1, OSMR, OVOL1, P2RX5, P2RY14, PACSIN1, PALM3, PAX5, PCDHB12, PCDHB2, PCDHB4, PCDHB5, PCDHGA1, PCDHGA10, PCDHGA11, PCDHGA2, PCDHGA3, PCDHGA4, PCDHGA5, PCDHGA6, PCDHGA7, PCDHGA8, PCDHGA9, PCDHGB1, PCDHGB2, PCDHGB4, PCDHGB5, PCDHGB6, PCDHGB7, PCGF5, PCSK9, PDE1C, PDE2A, PDE4C, PDE4DIP, PDE8A, PDE8B, PDIA2, PDK4, PDZD4, PEG3, PER3, PEX13, PFDN4, PGR, PHACTR1, PHLDB1, PKDREJ, PKIA, PKIB, PKLR, PKP2, PLBD1, PLCB4, PLEK2, PLLP, PLVAP, PON3, POU6F1, PPL, PPP1R11, PPP1R1A, PRDM16, PRKAR1B, PRKCZ, PRKG1, PRLR, PROKR1, PROM1, PROZ, PRRG3, PRRT3, PRSS12, PRSS16, PRSS27, PRSS36, PRSS8, PSMA8, PTGER1, PTOV1, PTPRO, PVR, PWWP3B, PXDN, PYCR1, RAB15, RAB38, RAC3, RAI14, RAI2, RAMP2, RANBP2, RANBP3L, RAP1GAP2, RASAL1, RASEF, RASGRF2, RASSF10, RBP1, RBPJL, RCVRN, REEP1, RFLNA, RFXANK, RHOBTB1, RHOBTB3, RIC3, RIIAD1, RILP, RIPK4, RNF180, RNF43, ROBO4, RPP30, RPS6KL1, RTN2, RUNDC3A, RUSC1, RYK, RYR2, S100A9, S1PR3, S1PR5, SACK1F, SACK1G, SACK1H, SACS, SALL2, SCARA3, SCIN, SCMH1, SCN3B, SCN5A, SCX, SEMA3E, SEMA4G, SERPINB8, SERPINF1, SEZ6L, SFRP1, SGIP1, SHANK3, SHISA3, SHISA7, SHROOM3, SKAP1, SLC12A5, SLC16A11, SLC16A12, SLC16A9, SLC18A2, SLC22A3, SLC23A2, SLC24A1, SLC27A2, SLC2A10, SLC30A2, SLC35D1, SLC37A2, SLC3A1, SLC41A2, SLC46A2, SLC4A8, SLC5A2, SLC6A15, SLC6A17, SLC7A2, SLCO2A1, SLIT1, SMARCA1, SMOC1, SMTNL2, SNX22, SORBS3, SORCS2, SOX6, SPARC, SPON1, SPRED1, SRC, ST6GALNAC2, ST6GALNAC5, ST8SIA1, STARD13, STEAP4, STMN3, STOX2, SULT1A1, SULT2B1, SVEP1, SYN1, SYNC, SYT15, SYT5, SYTL4, TACR1, TBC1D14, TBX4, TCEAL1, TCF12, TCF20, TCF3, TEAD2, TEK, TIAM1, TIMP3, TLE1, TLE2, TLN2, TM4SF1, TMEM108, TMEM215, TMEM26, TMEM91, TMOD2, TMPRSS2, TPM1, TREH, TRIM16, TRIM17, TRIM36, TRIM47, TRIM6, TRIM66, TRIOBP, TRPC6, TRPM2, TRPV4, TSLP, TSPOAP1, TTC19, TTC8, TTPA, TUB, TUBG2, UNC45B, USP27X, USP53, VAT1, VDR, VIPR1, VLDLR, VNN1, WASF3, WDR86, WNK4, WNT2B, WNT4, WWTR1, YES1, YPEL2, YPEL4, ZFP64, ZKSCAN2
Column: 41467_2019_13542_MOESM4_ESM.xlsx-Supplementary_Figure_3a-Unnamed_1

Genes (63): AGRN, ANGPT1, BAHCC1, BCL11A, CDC42EP4, CHURC1, CNN3, CTNNAL1, DAPK1, DENND4B, DMWD, EML4, ENDOD1, EZR, FARP1, FGFR1, FHL2, FLT3, FOXO1, GLUL, GUCY1A1, GYPC, HOXA10, HOXA4, HOXB2, HOXB5, IFI27, IL6ST, ISG20, LCN2, MAP7, MSI2, NFKB1, NFKBIB, PBX3, PIK3R4, PLCG1, PLIN2, PMEPA1, PRG2, PXDN, RGS16, S1PR1, SELENBP1, SEMA3F, SFTPB, SKAP2, SLC2A1, SLC6A8, SLC7A7, SMG1, SNX9, TACSTD2, TBXAS1, TCF4, TGM2, TMEM158, TSPAN32, TUBB2A, UGCG, UGGT2, VASN, WDR82
Column: 41467_2019_13542_MOESM4_ESM.xlsx-Supplementary_Figure_3b-Unnamed_1

Genes (85): AKAP5, ANKRD6, ANXA3, APCDD1, APOLD1, ARL14EP, ARPP21, ATP8A2, B3GNT9, CCS, CD300LD, CDADC1, CDS1, CHL1, CLIP3, CNNM2, CTSF, CYC1, DUSP12, ENDOD1, ENPP2, FBLN1, FBXL2, FCER1A, FHL2, GDAP1, GPM6A, GRPEL1, GUCA1A, HEBP2, HP, HS1BP3, HSDL1, IRF8, JOSD2, KIFC3, LDB2, LRRC36, LRRTM2, MANEAL, NHSL1, NR1D1, NUCB2, OLFM4, OPN3, PAPSS2, PDE2A, PEPD, PKD1L3, PLEKHG3, PLOD1, PROM1, PROS1, PSD, PURG, RFTN2, RIMS3, SATB1, SBK1, SEMA4G, SEMA6B, SH3RF1, SIGLEC1, SLC12A4, SLC19A2, SLC36A4, SLC45A3, SLC7A8, SNTB2, SOX5, SOX6, SSTR2, SULT6B1, TFCP2L1, TIAM1, TNFSF13B, TRIM36, TSTD3P, TTC39C, TTC8, USP37, VDR, VIT, ZAP70, ZKSCAN1
Column: 41467_2019_13542_MOESM4_ESM.xlsx-Supplementary_Figure_3e-Unnamed_1

Paper: PMC6906427
